Paper: PMC8632331
Gene lists read by software from the paper's tables and supplementary files (Rummagene). Names were converted to human gene symbols, whatever the organism studied; row order is not kept.

Column: KONI_A_2000109_SM2516.xlsx-CD-family_genes-Approved_Symbol
Caption: Supplemental Material  Click here for additional data file
Genes (391): VPREB1, CD1C, PRNP, SDC1, KIR2DL1, FCGR2C, IL2RG, ITGA6, ENPP3, CD9, KLRC1, CD72, KIR2DL4, SLC7A5, LAMP3, BMPR1A, CTLA4, CXCR6, CD53, CD69, TLR2, CDH2, TLR6, CD209, FASLG, FZD4, FGFR1, FCGR3A, ITGB2, IL13RA1, EVI2B, CXCR4, LILRA5, SIRPA, TNFRSF14, IL4R, ANPEP, TNFRSF13B, TLR1, LAIR1, TLR9, MST1R, FCER2, PROM1, CD27, FZD10, PDGFRB, FCRL1, IFNGR1, CCR6, CD8A, CD46, CD1E, BTN3A1, CD52, CD81, PLAUR, TNFRSF11A, KIR2DS5, VCAM1, JAM2, GP1BA, BST2, S1PR1, THBD, PI16, CD86, IL18RAP, CCR8, KEL, CD38, CD320, CD55, CCR9, TNFSF4, ADGRE5, LAG3, CD151, LY75, LILRA2, LILRB1, TNFRSF1A, CD83, MUC1, KIR2DS1, CD200, ITGB3, LILRA4, CD4, PROCR, SLAMF8, CD7, MSR1, IL7R, LRP1, CEACAM6, TNFRSF13C, TSPAN7, TLR3, MRC2, CLEC4D, CD22, IL12RB1, IL13RA2, CD1A, ITGA5, ABCB1, FLT3, ICOSLG, IL10RB, TNFSF10, SIGLEC1, ADAM10, FCGR2B, CD33, CD8B, CEACAM8, MELTF, ITGAD, ENPEP, FGFR2, IGLL1, ITGA2, TNFRSF10C, ICOS, CD247, IGF2R, CCR2, CD109, CD1B, CD180, KDR, CD47, TNFRSF4, CD300E, CD44, FZD9, ENTPD1, CLEC12A, CDCP1, TNFRSF18, SIRPB1, CXCR1, TNFRSF9, INSR, GP1BB, ITGAM, KIT, CDH5, IGSF8, CRTAM, CXCR3, DDR1, CD163, CCR3, ITGB4, ACKR1, SLAMF7, BMPR1B, NECTIN2, CD1D, IL2RA, KIR3DL2, CD80, TNFSF14, ALK, ENG, KIR2DL5A, CD226, RHCE, SLC4A1, LILRB5, IL3RA, CD244, ADAM17, CD24, CD36, FCRL3, PDCD1LG2, KLRC2, SELP, BSG, CD6, NCR2, CD3D, IL6R, ICAM2, CCR4, SPN, ADGRE2, CD300C, ITGAX, BTLA, KIR2DL3, CD63, B3GAT1, CSF2RA, LAMP1, C5AR1, IL5RA, FUT4, CD70, ATP1B3, FUT3, SIGLEC7, EPCAM, TNFRSF12A, ITGAV, KIR2DS2, ITGB1, ERBB2, CLEC9A, NGFR, SIGLEC5, CD19, CD68, CD84, LAIR2, IL10RA, CD74, SLAMF6, F3, TLR4, CCR5, NECTIN1, TNFRSF17, FCAMR, MRC1, IFITM1, FCAR, CD93, CLEC4C, KIR3DL3, CXCR5, CDH1, RHD, TNFRSF10A, CEACAM1, FCGR3B, CD2, SEMA7A, CD96, SIGLEC9, RHAG, PSG1, TREM1, CR1, NRP1, MME, CLEC4M, LAMP2, L1CAM, DPP4, NCR3, KIR2DL2, ART1, LILRB4, CD79A, BCAM, CD34, IL6ST, ITGA4, SEMA4D, IL17RA, KLRK1, CD48, LY9, SLC44A1, FAS, SLAMF1, KLRD1, TNFSF11, JAG1, CEACAM5, CXCR2, ITGA2B, TNFRSF21, CD99, CD3G, CD40, GYPC, GP5, PVR, GYPA, CD3E, PTPRJ, CSF1R, LILRA3, FCRL5, CD101, TNFSF13, LEPR, CD58, HMMR, CD177, FGFR3, PTGDR2, LILRA6, TNFRSF10B, GYPB, FCRL2, CEACAM3, ITGAL, NT5E, TNFRSF1B, PECAM1, CD5, IL1R2, FCRL4, HAVCR1, TLR8, IL21R, NCAM1, CD274, PDCD1, SIRPG, CD40LG, CLEC7A, SELE, LIFR, PTGFRN, TEK, CD300A, IL1R1, FCGR2A, CD79B, ALCAM, CCR7, CD28, CD160, ICAM3, CLEC4A, SDC2, CD164, ICAM4, KLRB1, CD207, ART4, LILRB3, CD248, KIR2DS4, CD14, CLEC10A, PDGFRA, TNFSF8, BST1, F11R, ACE, NCR1, SELL, SIGLEC6, MS4A1, CD302, CCR1, LILRB2, GGT1, CSF2RB, ITGA3, CSF3R, MCAM, TLR10, TFRC, IL15RA, CD59, ICAM1, TNFRSF10D, GP9, CD82, CR2, NECTIN3, CD276, ADAM8, TNFRSF8, IL18R1, FGFR4, MPL, ITGA1, KIR3DL1, SELPLG, THY1, PLXNC1, FCGR1A, ITGAE, LILRA1, IL2RB, TNFSF13B, ABCG2, PTPRC, CD37, IGF1R, IL9R

Column: KONI_A_2000109_SM2516.xlsx-CD-family_genes-Previous_Symbols
Caption: Supplemental Material  Click here for additional data file
Genes (111): ITGA3, PSG1, NECTIN3, ITGAX, ITGA4, TNFRSF17, CD58, IL12RB1, SIRPA, CD81, TNFRSF9, ICAM4, CLEC4D, IL2RB, PTGDR2, ENTPD1, BCAM, CD74, CD274, ITGB3, CD9, CEACAM8, TNFRSF4, TNFRSF1B, CLEC4A, KLRD1, CD300E, CDH2, TNFSF13B, CD79A, CXCR3, CD40, CD55, CD8A, CD86, LILRA6, IL1R2, NCR3, CD247, ERBB2, CCR6, NCR1, CD52, CD27, IFITM1, C5AR1, TEK, CCR3, ART4, ITGA2, ADAM17, TNFRSF1A, IL17RA, CEACAM3, CSF3R, MRC1, CD8B, CXCR5, SLC44A1, MELTF, GP1BA, CD5, CCR9, IFNGR1, ENPP3, KLRK1, CSF1R, CCR2, ITGA5, IGLL1, CSF2RB, PDGFRB, ADGRE2, CD248, CD3D, CD63, TNFSF8, IL5RA, CD48, SELP, CD47, FGFR3, BMPR1A, PDCD1, CD180, SIRPB2, PVR, ITGA2B, LILRA5, SLAMF1, CLEC7A, SDC1, ITGAL, CD79B, PTPRC, F11R, CD99, KLRC1, KIT, CDH1, TNFSF4, IL10RA, JAM2, CCR5, CD53, CD101, CXCR2, BSG, ICOSLG, CSF2RA, NCR2

Column: KONI_A_2000109_SM2517.xlsx-All-Gene
Caption: Supplemental Material  Click here for additional data file
Genes (32): BTK, MLC1, CD7, CD5, PRAME, ABCC4, ERC2, RNF182, PRSS21, CMTM5, MS4A2, CD4, GP6, AGER, KCNN4, CARD11, ANKLE1, IRF4, CD96, CD69, DOK2, CD33, RASAL3, CDCA4, ANK1, CD83, CD38, GPR174, DLGAP3, CTSW, CD3E, ALAS2

Column: KONI_A_2000109_SM2517.xlsx-Passed_Manual_Curation-Gene
Caption: Supplemental Material  Click here for additional data file
Genes (19): CD7, CARD11, ABCC4, MS4A2, PRAME, CD83, CTSW, CD38, RASAL3, CMTM5, CD33, PRSS21, KCNN4, CD69, GPR174, AGER, GP6, MLC1, CD96

Column: KONI_A_2000109_SM2517.xlsx-Excluded_Genes-Gene
Caption: Supplemental Material  Click here for additional data file
Genes (13): IRF4, CD3E, CD5, ALAS2, RNF182, ANK1, CDCA4, DLGAP3, BTK, CD4, DOK2, ERC2, ANKLE1

Column: KONI_10_2000109.nxml--CAR_targets
Caption: pediatric B-ALL or AMKL – had predicted presence of gene expression based on TEVs (**Table 1**)  Modeling of gene expression using TEVsHousekeeping genesGAPDHACTBCHMP2AEMC7GPIPSMB2PSMB4RAB7AREEP5Tissue-specific antigens(non–B-ALL and non-AML)EGFR39,40,41,42MUC1641CEACAM542,43
Genes (20): CD33, KCNN4, ABCC4, CD96, CD22, GPR174, CD19, CTSW, RASAL3, CMTM5, PRSS21, CARD11, GP6, CD83, CD38, CD7, CD69, AGER, PRAME, MLC1

Column: KONI_10_2000109.nxml--Expression
Genes (9): ACTB, CHMP2A, EMC7, REEP5, GAPDH, PSMB2, PSMB4, GPI, RAB7A
